Paper: PMC13511975
Gene lists read by software from the paper's tables and supplementary files (Rummagene). Names were converted to human gene symbols, whatever the organism studied; row order is not kept.

Column: v1.xml-Table_2-Gene; v1.xml-Table_3-Gene
Genes (7): GATA3, GSDME, KCNQ4, MYO3A, MYO7A, NLRP3, TNC
